Paper: PMC8714830
Source: Rummagene, which extracts columns of genes from supplementary tables. Genes are given as human symbols even where the study used another organism, and not in the table's order.

Column: Table_4.docx-0-Gene_name
Caption: protein-coding genes and lncRNAs is depicted through a pie diagram ( Figure 5A ). **Table S4**  Click here for additional data file
Genes (77): RBM5, F10, PPP1R12A, RPS3, PGP, PSMF1, CHST1, RALGAPA2, KRT2, BTBD19, MARCKSL1, MAGEA10, TMEM114, KLK8, GLUD1, MOS, COXFA4L2, HAPLN2, CERKL, MAK, TIGD3, S100A16, CREB3L2, IRF2BP1, FGF1, LONRF1, TMEM252, ZNF706, SMTN, UMOD, USP44, TEX101, CNNM2, TBCD, TMOD3, IFT52, SP140, ARHGEF9, ATG5, PRDX1, EXOSC2, RPL3L, TLR6, UBXN1, TMEM143, CPA3, KIF27, STRN4, SIPA1L2, LCN9, LRRC61, TNNC2, DUS1L, TRIM6, MUTYH, ZFP37, EIF4G1, HES5, SEPTIN12, TMEM151A, EMC6, PPY, ARHGEF1, OR2C3, AP2M1, DUSP9, TULP2, KCNJ2, TMEM106B, GJD3, BEAN1, SAXO2, SALL2, RASAL2, SOFU1, EDN1, ENTREP3

Column: fimmu-12-724936.nxml--Gene_name
Caption: of immune cells and components, and protective immunity correlate with the other networks ( **Table 5**)  Annotated genes related to the activation of immune cells and components as well as for protective immunity function from our analysis and other experimentsRPL18AEDN1ARHGEF1CXCL1CXCL2CXCL6CXCL8IL33CXCL10MCP-1IP-10CCL3CCL4TNFSF10TIMP1C5IL18NRG1IL10ADA2GAT1LAIR1IFNGR2TRIM27TMPRSS2TRIM28APOA1STAT1IFI6IFITM1GBP2XAF1CXCL5CXCL12CCL2IFIH1IFIT1IL6CSF2TNFSF11BMP2C4BPACCR6IL11IL19
Genes (43): CCR6, EDN1, IFIH1, TRIM28, LAIR1, IL11, STAT1, CCL3, CXCL12, IL18, CXCL2, TRIM27, CCL2, IFIT1, NRG1, CXCL5, IL10, CXCL8, IFITM1, GBP2, IFI6, IL33, SLC6A1, ARHGEF1, CXCL6, TNFSF11, APOA1, CXCL1, C5, XAF1, CSF2, TNFSF10, TMPRSS2, CXCL10, ADA2, C4BPA, IL6, IFNGR2, RPL18A, IL19, TIMP1, BMP2, CCL4
